Source: Rummagene, which extracts columns of genes from supplementary tables. Genes are given as human symbols even where the study used another organism, and not in the table's order.

Genes (8): GAPDH METTL3 METTL4 NUCB1 WTAP YTHDC2 YTHDF2 YTHDF3
Column: Data_Sheet_1.DOCX-0-Gene
Caption: normalization. All data represent average of three replicates. The primers used are listed in **Supplementary Table 1**  Click here for additional data file

Genes (7): METTL3 METTL4 NUCB1 WTAP YTHDC2 YTHDF2 YTHDF3
Column: Data_Sheet_1.DOCX-1-Gene
Caption: normalization. All data represent average of three replicates. The primers used are listed in **Supplementary Table 1**  Click here for additional data file

Genes (12): DDIT3 GAPDH HSPA5 MAP1LC3A METTL3 METTL4 NUCB1 WTAP XBP1 YTHDC2 YTHDF2 YTHDF3
Column: Data_Sheet_1.DOCX-2-Primary_antibody
Caption: normalization. All data represent average of three replicates. The primers used are listed in **Supplementary Table 1**  Click here for additional data file

Paper: PMC8041069
